Source: Rummagene, which extracts columns of genes from supplementary tables. Genes are given as human symbols even where the study used another organism, and not in the table's order.

Genes (28): ABCB5, GALR2, BDKRB1, TANC1, IQCE, PDE6B, CHRNG, SFI1, TRPV3, TSC2, NCAPD2, EPB41, SOAT2, HYCC1, KCNH4, COL28A1, LYST, PKD2L1, SERPINC1, GNE, SMPDL3B, TTC21B, SERGEF, CCDC138, RIMBP2, GREB1, SLC4A11, MMADHC
Column: jitc-13-9-s001.docx-6-Gene

Genes (17): APC, BRCA1, BRCA2, MSH3, EXO1, RET, BMPR1A, RNASEH2A, MUTYH, PMS2, TSC2, MLH3, MSH2, PMS1, MSH6, WRN, MLH1
Column: jitc-13-9-s001.docx-7-Gene

Genes (60): NUDT18, MCM10, RNASE4, ODC1, C3, IQCB1, EXOSC1, DCTD, NEB, ACBD6, ANKRD44, CLSPN, LYPD6B, FIGNL1, FAM3C, HNRNPM, SLC16A5, PPFIBP2, ECHDC2, CENPF, PLEKHH1, CHDH, NRP1, ATF5, NEK2, STARD10, BBS9, CRLS1, ALKBH3, HMMR, ALS2CL, MYO10, GPLD1, IL12RB1, MMP9, LOC728392, ANXA4, SEMA4F, UFSP2, RGS18, ACOT7, ENTPD6, SFXN2, EEF2K, FARS2, PBK, IL17RB, DCXR, RASAL3, ITIH5, MMD, STON1, PRC1, FAH, FAM151B, CTTN, WDR35, NUP107, ZRANB3, RAMP1
Column: jitc-13-9-s001.docx-9-GSE23398_WT_VS_IL2_KO_CD4_TCELL_SCURFY_MOUSE_DN_in_the_discovery_set_1

Paper: PMC12443205
